Paper: PMC5495831
Gene lists read by software from the paper's tables and supplementary files (Rummagene). Names were converted to human gene symbols, whatever the organism studied; row order is not kept.

Column: Table_1.XLSX-Hoja1-antibody
Caption: from Biological Industries (Andes Import, Chile). The following primary antibodies were used (Supplementary Table **S1**)  Click here for additional data file
Genes (5): DLG4 MAP2 NOS1 NOS3 SHANK3
